Paper: PMC5978805
Gene lists read by software from the paper's tables and supplementary files (Rummagene). Names were converted to human gene symbols, whatever the organism studied; row order is not kept.

Column: 41388_2018_166_MOESM1_ESM.docx-0-Unnamed_0
Caption: proteomic approaches. By coupling tandem-affinity purification with mass spectrometry analysis, we have successfully identified C9orf**1**  a marked up version of revised supplementary information
Genes (9): PPP2R1A, PPP2R1B, PPP2R2A, PPP2R2C, SAPCD2, USP34, USP7, USP9X, WDR26
